Gene lists read by software from the paper's tables and supplementary files (Rummagene). Names were converted to human gene symbols, whatever the organism studied; row order is not kept.

Genes (15): NFKB1 FOS CREB1 JUN ABCB1 GABBR1 STAT1 CA2 NLRP3 EP300 MMP9 AKT1 IKBKG GABBR2 RELA
Column: BMRI2023-8782892.nxml--ID
Caption: Sixteen key targets implemented molecular docking with 43 associated active ingredients (**Table 3**)  Molecular docking resultsNFKB1AKT1JUNCA2CREB1EP300RELASTAT1CDK2ABCB1CA1CA6

Genes (12): EP300 CREB1 CA6 RELA NFKB1 JUN STAT1 AKT1 CA2 CA1 CDK2 ABCB1
Column: BMRI2023-8782892.nxml--Target
Caption: Sixteen key targets implemented molecular docking with 43 associated active ingredients (**Table 3**)  Molecular docking resultsNFKB1AKT1JUNCA2CREB1EP300RELASTAT1CDK2ABCB1CA1CA6

Paper: PMC10185428
